Paper: PMC8913312
Gene lists read by software from the paper's tables and supplementary files (Rummagene). Names were converted to human gene symbols, whatever the organism studied; row order is not kept.

Column: mmc1.docx-0-Protein_ID
Caption: Supplementary data final FV
Genes (8): ALDOC, GRIK4, CAMKV, LSAMP, SYT1, ALDOA, PRDX2, IDS
